Gene lists read by software from the paper's tables and supplementary files (Rummagene). Names were converted to human gene symbols, whatever the organism studied; row order is not kept.

Genes (5): BDNF IL6 NGF NPY POMC
Column: etm-17-04-2587.nxml--Gene
Caption: Green Master Mix (Thermo Fisher Scientific, Inc.), with primer pairs for each analyte gene (**Table I**)  Primer pairs for reverse transcription-quantitative polymerase chain reactionNGFBDNFTNF-αIL-6IL-1βNPYPOMCGhrelinβ-actin

Paper: PMC6425152
